Gene lists read by software from the paper's tables and supplementary files (Rummagene). Names were converted to human gene symbols, whatever the organism studied; row order is not kept.

Genes (602): ABCA6, ABCA8, ABCA9, ABCB1, ABCC9, ABCD2, ABI3, ABI3BP, ACKR1, ACSM5, ACTN2, ADAM19, ADAMDEC1, ADCYAP1, ADCYAP1R1, ADGRB3, ADGRE1, ADGRE3, ADH1B, ADIPOQ, ADORA2A, AFF3, AIF1, ALOX5AP, ALPK2, ANGPTL1, ANGPTL7, ANK2, ANKRD33B, ANKRD55, AOAH, AOC3, APOC1, APOC2, APOE, AQP9, ARHGAP15, ARHGAP20, ARHGAP25, ARHGDIB, ARHGEF6, ART4, ASB2, ASB5, ATP8A2, ATP8B4, BAALC, BCL2A1, BHLHE22, BMP7, BNC2, BOC, BTK, C1QA, C1QB, C1QC, C1S, C1orf162, C3, C3AR1, C5AR1, C7, C8orf88, CADM3, CARTPT, CASQ1, CASS4, CCBE1, CCDC69, CCDC80, CCL13, CCL18, CCL2, CCL23, CCL3, CCL3L1, CCL4, CCL4L2, CCL8, CCN4, CCR1, CCR2, CCR4, CCR8, CD14, CD163, CD180, CD19, CD200, CD22, CD27, CD300C, CD300E, CD300LB, CD33, CD36, CD37, CD40LG, CD52, CD53, CD69, CD79A, CD79B, CD84, CD86, CDK14, CDO1, CEACAM4, CELF2, CELSR2, CFP, CHODL, CHRDL1, CHRM2, CHST2, CILP, CLEC10A, CLEC12A, CLEC17A, CLEC4A, CLEC4C, CLEC4D, CLEC4E, CLEC4G, CLEC5A, CLEC7A, CLEC9A, CLIP3, CLMP, CMA1, CNGA3, CNKSR2, CNR1, CNTN2, COL14A1, COL19A1, COLEC12, CORO1A, CORO2B, CPEB1, CPED1, CPXM2, CRCT1, CRHBP, CRYBB1, CSF1R, CSF2RA, CSF2RB, CSF3R, CTNNA3, CTSW, CX3CR1, CXCL12, CXCL13, CXCL9, CXCR3, CXCR4, CXCR5, CYBB, CYP1B1, CYP7B1, CYRIA, CYSLTR1, CYSLTR2, CYTH4, CYTIP, DDR2, DNAJC5B, DOCK10, DOCK2, DOK2, DOK3, DPEP2, DPT, DTX1, DUOX1, DUOXA1, EBF1, EBF3, EBI3, ECRG4, EFEMP1, EMP3, ENOX1, ENPP2, ENTPD8, EPB41L3, EPYC, ERBB2, ESR1, EVI2A, EVI2B, F13A1, FABP4, FAM216B, FCAR, FCER1A, FCER1G, FCGR1A, FCGR2A, FCGR2B, FCGR3A, FCN1, FCRL1, FCRL2, FCRL6, FCRLA, FCRLB, FERMT3, FGF14, FGFRL1, FGL2, FILIP1, FLI1, FLRT2, FLT3, FMO1, FNBP1, FOLR2, FOXN1, FPR1, FPR2, FPR3, FRZB, FXYD6, GAB3, GABRA3, GABRA5, GAL3ST4, GAPT, GAS1, GDF6, GFRA2, GGT5, GHR, GIMAP1, GIMAP4, GIMAP5, GIMAP6, GIMAP7, GIMAP8, GJB6, GLIPR1, GLIPR2, GLP2R, GNAO1, GNG2, GPM6A, GPR141, GPR142, GPR183, GPR34, GPR65, GPR84, GPRASP1, GPRC5C, GRB7, GUCY1A1, GYPC, GZMB, GZMH, GZMK, HAMP, HAND2, HAVCR2, HCK, HCLS1, HCST, HGF, HPGDS, HS3ST2, HSD11B1, HTR2A, HTR7, ICAM3, IFFO1, IGF1, IKZF1, IL10RA, IL21R, IL27, IL4I1, IL7R, ITGA9, ITGAM, ITGAX, ITGB2, ITGBL1, ITIH5, ITK, ITM2A, JAKMIP2, JAM2, JUP, KCNA1, KCNA3, KCNIP1, KCNK12, KCNMA1, KCNMB1, KCNN3, KCNQ5, KCNT2, KERA, KIF19, KLHL6, KLK13, KLK7, KLRG2, KRT14, KRT15, KRT16, KRT6B, KRT6C, LAIR1, LAPTM5, LAX1, LCP1, LCP2, LEP, LGALS7, LGALS7B, LILRA1, LILRA2, LILRA4, LILRA5, LILRA6, LILRB2, LILRB3, LILRB4, LINGO3, LPXN, LRATD2, LRFN5, LRRC25, LRRC4C, LRRC55, LSP1, LST1, LY6G6C, LY86, LY96, LYL1, MAFB, MAP1LC3C, MAP4K1, MARCO, MCEMP1, MEF2C, MEFV, MEOX1, MEOX2, METTL24, MGP, MILR1, MIXL1, MNDA, MPDZ, MPEG1, MPZ, MRC1, MRGPRF, MS4A1, MS4A14, MS4A4A, MS4A4E, MS4A6A, MS4A7, MSR1, MYBPC2, MYBPH, MYLK, MYO1G, NAIP, NAP1L3, NCAM1, NCAM2, NCF1, NCF4, NCKAP1L, NEXMIF, NEXN, NFASC, NHSL2, NIBAN1, NKAPL, NKG7, NKX3-2, NLRP3, NME8, NMUR1, NOTUM, NPAS4, NPSR1, NRK, NRXN1, NRXN2, NTRK1, OGN, OLFML2B, OLR1, OMD, OPRL1, OSCAR, OSM, P2RX2, P2RX7, P2RY10, P2RY12, P2RY13, P2RY2, P2RY8, PABPC5, PAK3, PALM2AKAP2, PARVG, PCDH9, PCDHGA12, PCED1B, PDCD1LG2, PDE1B, PDE4B, PDLIM3, PDZRN4, PEBP4, PGAP3, PGLYRP1, PGM5, PGR, PIK3CG, PILRA, PKNOX2, PKP1, PLA2G2D, PLA2G4D, PLA2G7, PLAAT4, PLCG2, PLD4, PLEK, PLEKHO1, PLN, PLP1, PLXDC2, PLXNC1, PNOC, POPDC2, POU2AF1, POU2F2, PPP1R12B, PPP2R2B, PRAM1, PRDM6, PRG4, PRKAR2B, PRKCB, PROM2, PRUNE2, PSD, PTCH2, PTCRA, PTGDR, PTGFR, PTPN7, PTPRC, PVALB, RAB33A, RAB39A, RAET1L, RANBP3L, RASAL3, RASGRP2, RASGRP4, RASSF2, RCAN2, RCSD1, RFTN1, RGS1, RGS13, RGS18, RGS9, RHCG, RHOH, RNASE2, RNASE6, RNF150, RNF225, ROR2, RORB, RSPO1, RTL5, RTN1, RUNX1T1, RXRG, S100A7, S1PR2, SACK1C, SAMD3, SASH3, SCIMP, SCRG1, SDS, SELL, SELP, SERPING1, SERTM2, SEZ6L, SFRP2, SHISA3, SHISAL1, SHISAL2A, SIGLEC1, SIGLEC10, SIGLEC5, SIGLEC6, SIGLEC7, SIGLEC8, SIGLEC9, SIRPB2, SIT1, SLA, SLAMF8, SLC5A7, SLIT2, SLITRK5, SORCS1, SPARCL1, SPI1, SPIB, SRGN, ST8SIA4, STAB1, STAP1, STARD9, SVEP1, SYNE1, SYNPO2, SYT4, TAFA4, TAGAP, TAGLN, TASL, TBC1D10C, TCF23, TCL1A, TDRD6, TESPA1, TFEC, TGM2, TGM3, THBS4, TIFAB, TIPE2, TLL1, TLR1, TLR10, TLR7, TLR8, TM6SF1, TMEM100, TMEM119, TMEM132C, TMEM156, TMEM255A, TMEM273, TMEM52B, TMIGD3, TMPRSS11E, TMTC1, TNFSF13B, TNFSF4, TNFSF8, TPO, TRARG1, TREM1, TREM2, TREML1, TRIM61, TYROBP, UNC45B, USH1G, UTS2, UTS2B, VAV1, VCAM1, VGLL3, VIPR2, VPREB3, VSIG4, VSTM1, WAS, WDFY4, WIPF1, WSCD2, WT1, XCR1, ZCCHC18, ZDHHC11, ZEB2, ZNF683, ZNF804A, ZNF831
Column: DataSheet_1.xlsx-gene1_uni_cox-Gene
Caption: found here: https://www.ncbi.nlm.nih.gov/geo/ and https://portal.gdc.cancer.gov/. The accession number(s) can be found in the article/ **Supplementary Material**  Click here for additional data file

Paper: PMC9424497
